Gene lists read by software from the paper's tables and supplementary files (Rummagene). Names were converted to human gene symbols, whatever the organism studied; row order is not kept.

Genes (1574): A2M A2ML1 ABCD1 ABCF1 ABCG1 ABHD16A ABHD4 ABI2 ACAD10 ACADS ACADVL ACAP1 ACIN1 ACKR5 ACSBG1 ACSM1 ACSM2A ACSM2B ACSM3 ACSM5 ACTA2 ACTL10 ACTN1 ADAD1 ADAMTS7 ADAT1 ADCY3 ADCY4 AFF3 AFF4 AFG2A AFG3L2 AGER AGPAT1 AGXT2 AIF1 AJUBA AK3 ALDH2 ALG6 ALK ALOX12 ALOX12B ALOX15B ALOXE3 AMPD1 ANAPC4 ANAPC5 ANAPC7 ANGPT4 ANGPTL6 ANGPTL8 ANKRD16 ANKRD2 ANKRD22 ANKRD34C ANKRD52 ANKRD54 ANKRD6 ANKRD62 ANKS4B ANO1 ANXA13 ANXA5 AP1B1 AP1G2 AP1M2 AP2S1 AP4B1 AP5M1 APOBR APOF APOL1 APOL2 APOL4 APOM ARHGAP35 ARHGAP4 ARHGEF11 ARHGEF15 ARL5C ARPC3 ASB13 ASCC2 ASCL2 ASGR1 ASGR2 ASXL1 ATAD1 ATAD2 ATAD2B ATAT1 ATF6B ATF7IP2 ATG4C ATG4D ATP1B2 ATP2A1 ATP2A2 ATP5F1B ATP6AP1 ATP6V1G2 ATXN2 ATXN2L AURKB AVPI1 AVPR1B AVPR2 B3GALT4 BABAM2 BACC1 BACH2 BAG6 BAIAP2L2 BAK1 BAZ2A BBC3 BBS12 BBS7 BCAP31 BCAR1 BCAS2 BCL10 BCL2L15 BCL2L2 BCL2L2-PABPN1 BCL6B BICDL1 BICRA BLOC1S1 BLTP1 BOLA2 BORCS6 BPIFA1 BPIFA2 BPIFA3 BPIFB1 BPIFB2 BPIFB3 BPIFB4 BPIFB6 BRAP BRCC3 BRD2 BRIX1 BRSK2 BTNL2 C10orf62 C11orf21 C12orf43 C14orf119 C14orf93 C19orf38 C1QTNF6 C1orf116 C1orf52 C2 C20orf144 C20orf202 C20orf203 C22orf23 C2CD2 C4A C4B C4BPA C4BPB C5AR1 C5AR2 C5orf15 C6orf120 C6orf136 C6orf15 C6orf47 C8orf76 CABP1 CABP7 CACHD1 CACNB1 CACNG2 CALM3 CALML3 CALML5 CAMKK2 CAPSL CARD10 CARF CARM1 CARMIL3 CARS1 CASC3 CASTOR1 CBFA2T2 CBS CBX3 CCDC102B CCDC121 CCDC157 CCDC159 CCDC177 CCDC198 CCDC42 CCDC60 CCDC61 CCDC63 CCDC8 CCDC9 CCHCR1 CCKAR CCM2L CCN1 CCNA2 CCND1 CCNI2 CCP110 CCR7 CD19 CD1A CD1B CD1C CD1D CD1E CD226 CD28 CD46 CD55 CD5L CD63 CD68 CD69 CD81 CDC37 CDC37L1 CDC42EP1 CDC6 CDH24 CDH26 CDH4 CDK12 CDK2 CDK5RAP1 CDKL3 CDKN1C CDKN2D CDSN CEBPE CENPO CENPW CEP192 CEP44 CEP76 CFB CFDP1 CH25H CHD2 CHD3 CHMP1B CHMP4A CHMP4B CHN2 CHRNA3 CHRNA5 CHRNB1 CHRNB4 CHST10 CHST5 CHST6 CIB2 CIDEA CIDEB CIITA CIMIP4 CIT CLDN7 CLEC10A CLEC12A CLEC12B CLEC16A CLEC18B CLEC1A CLEC1B CLEC2A CLEC2B CLEC2D CLEC7A CLEC9A CLIC1 CLIC2 CLIP4 CLN3 CMC4 CMTM5 CNNM1 CNPY2 CNTROB COBL COL11A2 COL24A1 COL5A3 COLEC10 COMMD6 COMMD7 COQ10A COQ5 COX6A1 CPNE6 CPT1A CPVL CR1 CR1L CR2 CRABP1 CRABP2 CREB5 CRTAC1 CRYAA CRYM CS CSDE1 CSF2RB CSF3 CSNK2B CTAG1B CTAG2 CTBS CTC1 CTDNEP1 CTLA4 CTRB1 CTRB2 CTSD CTSE CTSH CTTN CUTA CUX2 CYB5D1 CYP20A1 CYP21A2 CYTH4 DACT3 DAD1 DAXX DCAF11 DCAF5 DCLRE1B DCUN1D3 DDAH1 DDAH2 DDC DDR1 DDX39B DENND2C DEPTOR DERL1 DEXI DGKA DHRS1 DHRS2 DHRS4 DHRS4L2 DHX16 DHX34 DKC1 DLG4 DLL1 DMPK DMWD DNAH2 DNAH3 DNAI3 DNAJA4 DNAJC14 DNAJC21 DNAJC27 DNASE1L1 DNASE2B DNM2 DNMT1 DNMT3A DNMT3B DOCK6 DOCK7 DOK6 DPP4 DSCC1 DTNB DUSP18 DUSP8 DVL2 DXO DYNLL1 DYNLT2 DYRK3 E2F1 ECHDC1 EDN3 EFCAB7 EFCAB8 EFNB3 EFR3B EFS EGFL8 EHMT2 EIF2D EIF2S3B EIF3C EIF3CL EIF3D EIF3G EIF3L EIF4A1 EIF5A EIF5B ELFN2 ELP5 EMC9 EMD EMID1 EMP2 ENPP2 ERBB2 ERBB3 ERBB4 ERH ERI2 ERMARD ERP29 ERVH48-1 ESYT1 ETV3 ETV3L EVX1 EWSR1 EXD2 EXOC5 EXOSC9 EXT1 F8 FA2H FADD FAM110A FAM120B FAM174B FAM216A FAM217B FAM228A FAM228B FAM3A FAM50A FAP FAS FBH1 FBXL12 FBXL20 FBXO32 FBXO39 FBXO46 FBXO47 FBXO8 FCAMR FCMR FCRL1 FCRL2 FCRL3 FCRL4 FCRL5 FDX2 FGF11 FGF19 FGF2 FGF3 FGF4 FIGNL1 FITM1 FKBP1A FKBP1B FKBPL FKRP FLNA FLOT1 FNDC4 FOSL2 FOXA3 FOXD3 FOXRED2 FSTL4 FUNDC2 FXR2 G6PD GAB3 GABARAP GABARAPL1 GABARAPL2 GABBR1 GABRR2 GAL3ST1 GALNT16 GALNT7 GALNTL6 GALR3 GAS2L1 GATC GCA GCAT GCG GCKR GCN1 GDE1 GDF11 GDF9 GDI1 GDI2 GGA1 GJA10 GJD3 GLG1 GLIS3 GLRA3 GLS2 GMPR2 GNAL GNG5 GNG8 GNL1 GOLGA7B GOT1 GP2 GPANK1 GPN1 GPN3 GPR139 GPRC5B GPS2 GPSM3 GRB10 GRB7 GREB1 GRIN2A GSDMA GSDMB GSG1L GSPT1 GTF2H4 GTF3C1 GUCY2D H1-0 HAND2 HAUS4 HCFC1 HCK HDGF HECTD4 HES7 HEY2 HIBADH HIF3A HINT3 HIPK1 HLA-A HLA-B HLA-C HLA-DMA HLA-DMB HLA-DOA HLA-DOB HLA-DPA1 HLA-DPB1 HLA-DQA1 HLA-DQA2 HLA-DQB1 HLA-DQB2 HLA-DRA HLA-DRB1 HLA-DRB5 HLA-E HLA-F HLA-G HMGB2 HNF1A HNRNPA2B1 HOGA1 HOMEZ HORMAD2 HOXA1 HOXA10 HOXA11 HOXA13 HOXA2 HOXA3 HOXA4 HOXA5 HOXA6 HOXA7 HOXA9 HPGD HPS1 HPSE2 HSD17B6 HSD17B8 HSPA1A HSPA1B HSPA1L HSPA4 HVCN1 HYKK ICAM1 ICAM3 ICAM4 ICAM5 ICOS IDH3A IDH3G IER3 IFIH1 IFITM10 IFT172 IFT27 IGF2 IGFBP4 IGFL1 IGFL2 IGFL3 IGFL4 IGHMBP2 IKZF1 IKZF2 IKZF3 IKZF4 IL10 IL13 IL15RA IL19 IL2 IL20 IL21 IL23A IL24 IL25 IL27 IL2RA IL2RB IL4 IL5 IL7R ILF3 IMPA2 INAFM1 INPP5J INS INS-IGF2 INSL4 INSL6 INSRR IPO4 IQCK IRAK1 IREB2 IRF1 IRF2BP1 IRF9 ISG20L2 ITGA7 ITGB3BP ITPR3 ITSN2 JAK2 JAZF1 JPH4 KANK2 KARS1 KATNIP KCNAB3 KCNH7 KCNQ1 KCTD11 KCTD17 KDM2B KDM6B KEAP1 KIF3A KIF3B KIFC1 KIRREL1 KLHL29 KLHL38 KLLN KLRB1 KLRC1 KLRC2 KLRC3 KLRC4 KLRC4-KLRK1 KLRD1 KLRF1 KLRF2 KLRG1 KLRK1 KNOP1 KPTN KRABD2 KRI1 KRT10 KRT12 KRT13 KRT14 KRT15 KRT16 KRT19 KRT20 KRT222 KRT23 KRT24 KRT25 KRT26 KRT27 KRT28 KRT31 KRT32 KRT33A KRT33B KRT34 KRT35 KRT36 KRT37 KRT38 KRT39 KRT40 KRT9 KRTAP1-1 KRTAP1-3 KRTAP1-4 KRTAP1-5 KRTAP16-1 KRTAP17-1 KRTAP2-1 KRTAP2-2 KRTAP2-3 KRTAP2-4 KRTAP29-1 KRTAP3-1 KRTAP3-2 KRTAP3-3 KRTAP4-1 KRTAP4-11 KRTAP4-12 KRTAP4-16 KRTAP4-2 KRTAP4-3 KRTAP4-4 KRTAP4-5 KRTAP4-6 KRTAP4-7 KRTAP4-8 KRTAP4-9 KRTAP5-1 KRTAP5-2 KRTAP5-3 KRTAP5-4 KRTAP5-5 KRTAP5-6 KRTAP9-1 KRTAP9-2 KRTAP9-3 KRTAP9-4 KRTAP9-6 KRTAP9-7 KRTAP9-8 KRTAP9-9 KRTCAP3 L1CAM LAGE3 LASP1 LASP1NB LAT LDAF1 LDHD LDLR LDLRAD4 LEAP2 LGALS1 LGALS2 LIF LIPA LIPF LIPJ LIPK LIPM LIPN LITAF LMBRD2 LMO7 LOC105379561 LONRF2 LOXL4 LPAR3 LPIN1 LRIG2 LRP10 LRRC3C LRRC71 LSM2 LSP1 LST1 LTA LTB LTB4R LTB4R2 LTO1 LY6G5B LY6G5C LY6G6C LY6G6D LY6G6F LYG1 LYG2 LYRM1 LYRM2 M6PR MAGI3 MAGOHB MAL2 MAP3K7 MAPKAPK2 MAPKAPK5 MAPRE1 MARVELD1 MAS1L MCCD1 MCOLN2 MCOLN3 MCTP2 MDC1 MDN1 MDP1 MECP2 MED1 MED24 MEIOSIN MEIS3 METTL25B MFNG MFSD2B MICA MICALL1 MICB MIEN1 MIMS1 MINAR1 MINPP1 MIP MLEC MLKL MMP14 MMP19 MOB2 MOG MORC2 MORF4L1 MORN4 MPDU1 MPIG6B MPP1 MPPE1 MPST MRGPRD MRGPRF MRPL21 MRPL23 MRPL24 MRPL33 MRPL4 MRPL52 MRPS18B MSH5 MSI1 MSL1 MTCP1 MTFP1 MTHFS MTMR3 MUC21 MUC22 MUC5AC MUC5B MUCL3 MX1 MYEOV MYH10 MYH6 MYH7 MYH9 MYL2 MYL6 MYL6B MYPOP NAA10 NAA25 NAA30 NAA38 NABP2 NACA NADK2 NANOS2 NAP1L4 NAPA NBEAL1 NCF4 NCOA1 NCOA7 NCR3 NDEL1 NDUFV3 NECAB3 NEDD8 NEDD8-MDP1 NEFH NELFE NET1 NEU1 NEURL4 NEUROD2 NEUROD4 NF2 NFATC2IP NFATC4 NFE2L3 NFKBIL1 NGDN NIPBL NIPSNAP1 NKX2-3 NLGN2 NMS NOL4L NOP9 NOTCH4 NOVA2 NPAS1 NPAS2 NPIPB11 NPIPB15 NPIPB6 NPIPB7 NPIPB8 NPIPB9 NR1D1 NRAS NRBP1 NRL NRM NSFL1C NTAQ1 NTRK1 NTSR2 NUBP1 NUDT6 NUPR1 NUTM2D OAS1 OAS2 OAS3 OASL ODF4 OLFM2 OLFML3 OLR1 OPN1LW OPN1MW2 OR10A7 OR10K1 OR10K2 OR10P1 OR10R2 OR10T2 OR10X1 OR10Z1 OR11A1 OR12D2 OR12D3 OR14J1 OR2AP1 OR2H1 OR2H2 OR2J2 OR2J3 OR5V1 OR6C1 OR6C2 OR6C3 OR6C4 OR6C6 OR6C65 OR6C68 OR6C70 OR6C74 OR6C75 OR6C76 OR6J1 OR6K2 OR6P1 OR6Y1 OR9K2 ORMDL2 ORMDL3 OSBP2 OSBPL5 OSM OTX2 OXA1L P2RX4 P2RX7 P2RY11 P4HA2 PA2G4 PABPN1 PAN2 PAPSS2 PARD3B PBX2 PCARE PCK2 PDCD2 PDCL3 PDE4A PDE9A PDILT PDRG1 PDXP PDYN PDZD4 PEAR1 PELI2 PER1 PES1 PFAS PFDN6 PFKFB2 PFKFB3 PFN4 PGAP3 PGLYRP1 PGM1 PHACTR3 PHC1 PHETA1 PHF1 PHF10 PHF23 PHLDA2 PHTF1 PI4K2A PI4K2B PICK1 PIGR PIN1 PKNOX1 PLA2G1B PLA2G3 PLA2G6 PLAGL2 PLB1 PLEKHD1 PLPP6 PLPPR2 PLXDC1 PLXNA3 PLXNB3 PM20D1 PMEL PNMA8A PNMA8B PNMT POFUT1 POLR1H POLR2A POLR2F POMC POP5 POU5F1 PPAN PPAN-P2RY11 PPFIA1 PPP1CB PPP1CC PPP1R10 PPP1R11 PPP1R18 PPP1R1B PPP1R3D PPP1R3E PPP2CA PPP5C PPT2 PPTC7 PRCC PRDM15 PRELID3A PRIM1 PRKAB1 PRKACB PRKCQ PRKD2 PRLR PRM1 PRM2 PRM3 PRMT5 PRR3 PRR33 PRRC2A PRRT1 PSMA4 PSMB1 PSMB11 PSMB5 PSMB8 PSMB9 PSMD14 PSMD3 PSMD7 PSME1 PSME2 PSMF1 PSMG2 PSORS1C1 PSORS1C2 PTEN PTGES3 PTGIR PTPN11 PTPN2 PTPN22 PTRHD1 PVALB PXMP4 PXN PYM1 PYROXD2 PZP QTRT1 R3HCC1L RAB29 RAB35 RAB39B RAB3D RAB5B RABEP2 RABGGTA RAC2 RAD1 RAD21L1 RAD50 RAD51B RAD9B RANBP3L RANGRF RAPGEFL1 RAPH1 RARA RASGRF1 RASGRP1 RASL10A RAVER1 RBKS RBM17 RBM23 RBMS2 RBPJ RCL1 RDH16 RDH5 RDH8 REC8 REM2 RENBP REV1 RFPL1 RFWD3 RFX3 RGL2 RGMA RHBDD3 RIMKLB RING1 RIPK3 RIPK4 RMI2 RNASEK RNF10 RNF146 RNF185 RNF212B RNF215 RNF222 RNF31 RNF34 RNF39 RNF41 RNF5 RNLS RNMT ROR1 RPF1 RPH3A RPL10 RPL19 RPL26 RPL31 RPL41 RPL6 RPLP0 RPP21 RPS18 RPS26 RRAGD RSBN1 RSL1D1 RSPH1 RSPH6A RSPO3 RSPO4 RTTN RUMY1 RXRB S1PR2 S1PR5 SACK1A SAE1 SAMD12 SAMD13 SAP30 SAPCD1 SARNP SAT2 SBK1 SCRG1 SCRT2 SDCBP2 SDR9C7 SEC14L2 SEC14L3 SEC14L4 SEC14L6 SEH1L SEL1L3 SELENOM SENP3 SEPSECS SEPTIN8 SF3A1 SF3B6 SFMBT2 SFRP5 SFTA2 SGF29 SH2B1 SH2B3 SH2D2A SH2D7 SH3BP1 SHANK2 SHBG SHFL SHROOM1 SIK1 SIRPA SIRPB1 SIRPB2 SIRPD SIRPG SIRT4 SIX5 SKAP2 SKIC2 SKIC8 SKP1 SKP2 SLC10A1 SLC10A3 SLC16A1 SLC16A11 SLC16A13 SLC16A8 SLC1A1 SLC1A3 SLC1A5 SLC22A17 SLC22A4 SLC22A5 SLC25A35 SLC26A9 SLC2A4 SLC34A2 SLC35E4 SLC35F4 SLC35G6 SLC37A1 SLC39A5 SLC39A7 SLC39A9 SLC41A1 SLC44A2 SLC44A4 SLC4A10 SLC4A1AP SLC52A3 SLC67A1 SLC7A7 SLC7A8 SLC8A2 SLX1B SMARCA4 SMARCC2 SMARCE1 SMIM20 SMIM43 SMIM9 SMTN SNN SNPH SNRPB SNTA1 SNX10 SNX29 SOCS1 SOCS6 SOWAHA SOX10 SOX15 SPAG16 SPATA31H1 SPATA6L SPC24 SPDYA SPEF2 SPEM1 SPEM2 SPIRE1 SPMIP7 SPNS1 SPPL3 SPRED1 SPRY1 SPRYD4 SPTA1 SRPK3 SRSF5 SRSF9 SSR4 SSX2IP ST20-MTHFS STAC2 STAMBPL1 STARD3 STAT2 STIM2 STK35 STRN4 STYK1 SULT1A1 SULT1A2 SULT1A4 SUN5 SUOX SUPT7L SUSD6 SYCP2 SYDE2 SYMPK SYNGAP1 SYT6 SYT8 TAC3 TAF2 TAP1 TAP2 TAPBP TASOR2 TAX1BP1 TBC1D10A TBC1D19 TBC1D2B TBC1D31 TBC1D4 TBC1D8 TBP TBR1 TCAP TCF19 TCF7 TCN2 TCTN1 TEKT1 TEKT5 TERF2IP TFF1 TFF2 TFF3 TGM1 TGM3 TGM6 TH THBS2 THOC5 THRA THTPA THUMPD1 TIMELESS TIMM29 TINF2 TKTL1 TM9SF1 TM9SF4 TMC2 TMC5 TMCO5A TMED1 TMED3 TMEM102 TMEM107 TMEM116 TMEM160 TMEM170A TMEM187 TMEM205 TMEM231 TMEM233 TMEM256 TMEM260 TMEM52B TMEM74B TMEM88 TMEM95 TMLHE TMPRSS2 TMPRSS3 TMPRSS6 TMT1B TNF TNFRSF11B TNFRSF17 TNFSF12 TNFSF12-TNFSF13 TNFSF13 TNK1 TNNI2 TNNT3 TNP2 TNS4 TNXB TOGARAM2 TOLLIP TOP2A TP53 TP53I3 TPCN2 TRAFD1 TRAPPC1 TRIAP1 TRIB2 TRIM10 TRIM15 TRIM26 TRIM31 TRIM33 TRIM39 TRIM39-RPP21 TRIM40 TRIOBP TRMT11 TRMT61B TRPC3 TRPM5 TSBP1 TSLIG3B TSPAN16 TSPAN32 TSSC4 TSSK4 TST TTLL7 TTLL9 TUBAL3 TUBB TUBB6 TUFM TVP23A TXN2 TXNDC11 TXNDC9 TYK2 U2AF1 UBASH3A UBD UBE2J1 UBE2U UBL4A UBL5 UBTD1 UBXN2A UCHL3 UCN3 UGT3A1 UGT3A2 UMOD UMODL1 UNC119B UQCR10 UQCRQ VAMP2 VARS1 VARS2 VBP1 VDAC1 VPS29 VPS35L VPS52 VWA7 WDCP WDR12 WDR27 WDR4 WDR43 WDR46 WDR59 WHR1 WIPF2 WRAP53 XAF1 XKR7 XPO6 YBX2 YBX3 YIPF2 YOD1 ZBTB12 ZBTB21 ZBTB22 ZBTB39 ZBTB4 ZBTB9 ZC3H10 ZC3H4 ZC3H7A ZCCHC10 ZCCHC4 ZFHX2 ZFP1 ZFP36L1 ZFP57 ZFYVE26 ZFYVE27 ZGLP1 ZHX1 ZHX1-C8orf76 ZHX2 ZMAT5 ZNF121 ZNF177 ZNF266 ZNF341 ZNF343 ZNF426 ZNF512 ZNF541 ZNF560 ZNF561 ZNF562 ZNF846 ZNHIT6 ZNRF1 ZP2 ZPBP ZPBP2
Column: supp_gr.212720.116_Supplemental_Table_S12.xlsx-T1D_Genes-Associated_Gene_Name
Caption: Supplemental Material

Genes (96): ACHE ADAMTS20 ADAMTS9 ADCY5 ANK1 ARAP1 AUH BCL11A CCN4 CDKAL1 CENPW CMIP COMMD7 CPA6 CR2 CRHR2 DAAM1 DCD DGKB DUSP9 ELMO1 FAF1 FTO GIPR GLIS3 GPSM1 GRB14 GRK5 HECW1 HHEX HLA-B HLA-DQA2 HMG20A HMGA2 HNF1A HNF4A HUNK IGF2BP2 IL20RA JAZF1 KCNJ11 KCNQ1 KLF14 KLHL42 LIMK2 LIMS2 LINGO2 LPIN2 LYPLAL1 MAEA MAP3K1 MC4R MTNR1B OSBPL1A PCBD2 PCNX2 PEPD PEX5L PLEKHA1 PLS1 PPARG PRC1 PROX1 PTEN PTPRD RASGRP1 RHOU RNF6 RPS12 SASH1 SDHAF4 SLC16A13 SLC30A8 SPRY2 SRR ST6GAL1 SULT4A1 SYK TCERG1L TCF7L2 TGFBR3 THADA TLE1 TMEM154 TMEM163 TNRC6A TP53INP1 UBE2E2 VEGFA VPS26A ZBED3 ZFAND3 ZFAND6 ZMIZ1 ZNF608 ZPLD1
Column: supp_gr.212720.116_Supplemental_Table_S12.xlsx-T2D_GWAS_SNPS_Used-REPORTED_GENE_S
Caption: Supplemental Material

Genes (2239): AARD AARS2 ABCA2 ABCA4 ABCB10 ABCC10 ABCC8 ABCD1 ABCD3 ABCF1 ABCG5 ABCG8 ABHD16A ABHD17C ABITRAM ABRACL ACADS ACADSB ACADVL ACAP1 ACHE ACMSD ACP6 ACP7 ACSBG1 ACSL5 ACTA1 ACTA2 ACTBL2 ACTL6A ACTL6B ACTL7A ACTL7B ACTN4 ACVR1B ACVRL1 ADA ADAD1 ADAM30 ADAMTS15 ADAMTS20 ADAMTS8 ADAMTS9 ADCY5 ADCYAP1R1 ADGRV1 ADI1 ADIPOQ AEBP1 AGBL4 AGER AGFG2 AGGF1 AGMO AGPAT1 AGPAT2 AGR2 AGR3 AHR AHSG AIF1 AIFM2 AIPL1 AJM1 AK3 AKAP12 AKTIP ALG14 ALK ALLC ALOX12 AMMECR1L ANAPC15 ANAPC2 ANAPC5 ANGEL2 ANK1 ANKMY2 ANKRD22 ANKRD27 ANKRD29 ANKRD33 ANKRD34C ANKRD55 ANKRD60 ANLN ANXA11 ANXA5 AOAH AOX1 AP1S1 AP3B1 AP3M2 AP4M1 APLP2 APOC1 APOC2 APOC4 APOE APOM AQP1 AQP5 AQP6 AQP8 ARAP1 ARF1 ARF5 ARFGAP3 ARFGEF1 ARFIP1 ARHGAP17 ARHGAP29 ARHGAP32 ARHGAP4 ARHGAP8 ARHGEF17 ARID4A ARMH4 ARMS2 ARNT2 ART1 ART5 ASCL2 ASGR1 ASGR2 ASIC1 ASPNAT ASXL1 ATAD1 ATAT1 ATE1 ATF1 ATF6B ATG10 ATG16L2 ATG7 ATMIN ATOH7 ATP10D ATP1B2 ATP1B3 ATP2B3 ATP5ME ATP6AP1 ATP6V1G2 ATP8A2 ATR ATXN7 AUH AVPR2 AZGP1 B3GALT4 B3GAT2 BACC1 BAG3 BAG6 BAK1 BARX2 BAZ2B BBS12 BBS7 BCAM BCAP31 BCAR3 BCL11A BCL2A1 BCL3 BCL6 BCL6B BCL7A BCL9 BCLAF1 BCO1 BEGAIN BGN BICDL1 BICRAL BIK BIN1 BIN2 BKGD BLM BLOC1S3 BLOC1S4 BLOC1S5 BLTP1 BLVRA BMAL2 BMP6 BMP7 BNIP3 BORA BPIFA1 BPIFA2 BPIFA3 BPIFB1 BPIFB2 BPIFB3 BPIFB4 BPIFB6 BPNT1 BRD2 BRDT BTAF1 BTBD16 BTBD8 BTBD9 BTNL2 BUB3 BZW2 C10orf120 C10orf88 C11orf21 C11orf58 C12orf43 C12orf71 C16orf46 C19orf33 C1QTNF9B C1orf116 C1orf146 C1orf185 C1orf35 C2 C20orf144 C20orf203 C22orf42 C2CD4A C2CD4B C2orf69 C3orf49 C3orf70 C4A C4B C4BPA C4BPB C4orf50 C5orf15 C5orf24 C6orf136 C6orf15 C6orf47 C6orf58 C7orf25 C8G C8orf34 C9orf152 CABLES1 CABP1 CABYR CACNA2D3 CACNG3 CACUL1 CAGE1 CALCOCO1 CALM3 CAMK1D CAMK2B CAMKK2 CAMKMT CAMLG CAMSAP1 CAND2 CAPN11 CAPN12 CAPN13 CAPN14 CARD9 CARS1 CASP7 CASS4 CASTOR1 CATSPER3 CATSPERG CBFA2T2 CBLC CBX5 CBY2 CCAR1 CCBE1 CCDC14 CCDC157 CCDC167 CCDC170 CCDC175 CCDC183 CCDC3 CCDC61 CCDC8 CCDC91 CCER2 CCHCR1 CCM2L CCN2 CCN4 CCN5 CCNA2 CCNE2 CCNT2 CCSAP CD302 CD34 CD46 CD55 CD68 CD81 CDC123 CDC37L1 CDC5L CDC7 CDH17 CDK5RAP1 CDK8 CDKAL1 CDKL3 CDKN1C CDKN2A CDKN2B CDKN2C CDSN CDYL2 CEACAM16 CEACAM19 CEBPA CEBPG CELA1 CELF2 CEMIP CENPF CENPN CENPW CEP295 CEP41 CEP55 CEP89 CEP97 CERS5 CETN2 CETN3 CFAP161 CFAP184 CFAP251 CFAP298 CFAP298-TCP10L CFAP418 CFB CHD1L CHD3 CHD9 CHML CHRNA10 CHRNB1 CHST2 CHST8 CIB1 CIB2 CIMIP1 CIMIP2A CITED2 CKM CLASRP CLC CLDN15 CLDN7 CLEC10A CLIC1 CLIC3 CLPB CLPTM1 CLUH CMC2 CMIP CMTR1 CNGA1 CNN3 CNOT2 CNPY3 CNPY4 CNTROB COA1 COBLL1 COG3 COL11A2 COL13A1 COL19A1 COL4A3 COL4A4 COL9A1 COLEC11 COMMD7 COMMD8 COPG2 COPS5 COPS6 COPZ1 COQ5 CORIN COX14 COX6A1 COX7B2 CPA1 CPA2 CPA4 CPA5 CPA6 CPB2 CPEB3 CPLX1 CPLX4 CPPED1 CPVL CR1 CR1L CR2 CRABP1 CREB5 CRHBP CRHR2 CRIP3 CRK CRMP1 CRPPA CRTC3 CRYGS CSAG1 CSNK2B CSPP1 CSRNP2 CSRNP3 CTAG1B CTBP1 CTCFL CTDNEP1 CTNNAL1 CTSD CTXND1 CUL7 CUL9 CUTA CUX1 CUZD1 CXCL14 CYB5D1 CYP21A2 CYP26A1 CYP26C1 CYP27C1 CYP46A1 CYSRT1 DAAM1 DACT1 DACT3 DAXX DAZAP2 DBNL DCANP1 DCD DCDC2C DCLRE1A DCPH1 DDAH2 DDR1 DDX21 DDX39B DDX4 DDX46 DDX50 DEFB108B DEGS2 DEMA1 DENND10 DEPDC5 DEUP1 DGKB DGKG DGKQ DHRS7 DHTKD1 DHX16 DIO3 DIP2B DIPK1B DIRAS2 DIS3 DKK4 DLG4 DLGAP1 DLK1 DLK2 DLL3 DMAC1 DMBT1 DMPK DMRTA1 DMRTA2 DMWD DNA2 DNAAF11 DNAH2 DNAH8 DNAJA4 DNAJB11 DNASE1L1 DNLZ DNMT3B DNPH1 DNTTIP2 DPF1 DPH1 DPP7 DPY19L3 DPY19L4 DRC5 DRG1 DSP DTX3L DUSP15 DUSP18 DUSP9 DVL2 DXO DYNC2LI1 DYNLL1 DYNLRB2 DYRK1B DYRK3 E2F1 E2F3 ECH1 ECHDC1 ECHDC3 ECRG4 EDF1 EEF1E1 EEPD1 EFCAB6 EFCAB8 EFNB3 EGFL7 EGFL8 EHD3 EHHADH EHMT2 EID2 EID2B EIF2D EIF3A EIF3H EIF3K EIF4A1 EIF4A2 EIF4ENIF1 EIF5A EIF5AL1 EIPR1 ELAVL4 ELMO1 ELP1 ELP5 EMD EMILIN2 EML1 EML2 ENPP1 ENTPD2 ENTR1 EPB41L4B EPCIP EPDR1 EPHB4 EPHX4 EPO EPRS1 EPS15 ERC2 ERCC1 ERCC2 ERCC3 ERICH6B ESR1 ESRP1 ETV1 ETV5 EVA1C EVC EVC2 EVI5 EVL EVX1 EXD3 EXO1 EXOC6 EXOSC9 EXT1 EYA4 F13A1 F2R F2RL1 F2RL2 F3 FAABTP FAAP24 FAF1 FAH FAM135A FAM162A FAM168A FAM186A FAM209A FAM209B FAM241B FAM24A FAM24B FAM25A FAM3A FAM50A FAM53A FAS FAT3 FBL FBXO17 FBXO24 FBXO27 FBXO39 FBXO46 FBXW5 FBXW7 FCAMR FCHSD2 FCMR FES FETUB FFAR4 FGF11 FGFBP3 FGFR1OP2 FGFR2 FGFR3 FGFRL1 FH FHDC1 FHIP1A FHL2 FIGN FIS1 FITM2 FKBP14 FKBPL FLI1 FLNA FLOT1 FMN2 FMO5 FOLR1 FOLR2 FOLR3 FOSB FOXA3 FOXS1 FRA10AC1 FRRS1L FSBP FSCN3 FTCDNL1 FTO FURIN FUT7 FXR1 FXR2 G6PD GABARAP GABRA2 GABRA4 GABRB1 GABRG1 GAK GAL3ST1 GAL3ST4 GALNT14 GALNT6 GAN GARRE1 GARS1 GATB GATC GCC1 GCK GCLM GCN1 GCNT7 GCSH GDAP1L1 GDI1 GDPGP1 GEM GEMIN7 GFI1 GGCT GGN GHRHR GIGYF1 GINS4 GIPR GJA8 GJC2 GJC3 GK5 GLIS3 GLMN GLO1 GLP1R GLRX3 GLT6D1 GLUD1 GMFG GNB2 GNB4 GNG8 GNL1 GNMT GOLGA7 GPALPP1 GPAM GPANK1 GPAT4 GPATCH1 GPBP1 GPC2 GPD1 GPHRB GPI GPR12 GPR135 GPR141 GPR17 GPR4 GPR45 GPR84 GPS2 GPSM1 GPSM3 GRB14 GREM2 GRIN1 GRIP1 GRK5 GRK7 GRM8 GRP GRPEL1 GSPT1 GTF2F2 GTF2H1 GTF2H4 GTPBP2 GTSF1 GTSF1L GUCY2D GUK1 GYPC H2AC25 H2BC26 H3-4 HAAO HABP2 HACD2 HAO2 HAPLN1 HAUS3 HAUS7 HCFC1 HCK HDAC2 HDDC3 HECA HECW1 HELB HEY2 HFM1 HHEX HHIPL1 HIBADH HIC1 HIF3A HIGD1C HILPDA HINT3 HK1 HKDC1 HLA-B HLA-C HLA-DMA HLA-DMB HLA-DOA HLA-DOB HLA-DPA1 HLA-DPB1 HLA-DQA1 HLA-DQA2 HLA-DQB1 HLA-DQB2 HLA-DRA HLA-DRB1 HLA-DRB5 HLA-E HMG20A HMGA2 HMGCS2 HMX2 HMX3 HNF1A HNF4A HNRNPA1 HNRNPH3 HNRNPL HOXA10 HOXA11 HOXA13 HOXA3 HOXA5 HOXA6 HOXA7 HOXA9 HOXC10 HOXC11 HOXC12 HOXC13 HOXC4 HOXC5 HOXC6 HOXC8 HOXC9 HPD HPS5 HRG HRH4 HS3ST4 HS3ST5 HS6ST1 HSD17B2 HSD17B8 HSD3B1 HSD3B2 HSP90AB1 HSPA1A HSPA1B HSPA1L HSPBAP1 HTRA1 HUNK IARS1 IARS2 IBA57 ID4 IDE IDH2 IDH3A IDH3G IDUA IER3 IFITM10 IFNA1 IFNA10 IFNA13 IFNA14 IFNA16 IFNA17 IFNA2 IFNA21 IFNA4 IFNA5 IFNA6 IFNA7 IFNA8 IFNE IFNGR1 IFNL1 IFNL2 IFNL3 IFNW1 IFT22 IFT52 IGF2 IGF2BP2 IGFL1 IGFL2 IGFL3 IGFL4 IKBKB IKZF5 IL10 IL18BP IL19 IL2 IL20 IL20RA IL21 IL22RA2 IL24 IL31RA IL6ST IL9 IMPACT IMPDH1 INMT INPP5E INPP5F INPP5J INPP5K INPPL1 INS INS-IGF2 INSL4 INSL6 INTS13 INTS8 IQGAP1 IQGAP2 IQSEC1 IRAK1 IRAK3 IRAK4 IREB2 IRF2BP1 IRS1 IRX3 ITGA5 ITGA7 ITGB6 ITPR2 ITPR3 ITPRID1 IWS1 IYD JADE2 JAK2 JAKMIP1 JAKMIP3 JAZF1 JKAMP JPH2 KALRN KAT6A KCNAB3 KCNC1 KCNJ1 KCNJ11 KCNJ5 KCNK1 KCNK15 KCNK6 KCNMB3 KCNMB4 KCNQ1 KCNQ3 KCNS1 KCNT1 KCTD11 KCTD15 KCTD18 KCTD4 KDM2B KDM6B KIAA0232 KIAA0408 KIAA0586 KIAA0753 KIF11 KIF3B KIF4B KIFBP KIFC1 KLC3 KLC4 KLF12 KLF5 KLHDC10 KLHDC3 KLHL1 KLHL42 KLHL9 KLLN KMO KNG1 KPNA1 KRTAP19-8 KRTAP5-6 L1CAM L3HYPDH L3MBTL1 LACRT LAGE3 LAMA3 LAMTOR1 LAMTOR4 LARP4 LBH LCLAT1 LCMT1 LCN1 LCN10 LCN12 LCN15 LCN6 LCN8 LCN9 LCNL1 LCP1 LEMD3 LEP LETM1 LETMD1 LEUTX LGALS13 LGALS14 LGALS16 LGALS4 LGALS7 LGALS7B LGR5 LHX3 LIMA1 LIMK2 LIMS2 LINGO1 LINGO2 LIPF LIPH LIPJ LIPK LIPM LIPN LITAF LLPH LMAN1 LMBRD1 LOC124906010 LPIN2 LRCH4 LRFN1 LRP3 LRPPRC LRRC26 LRRC4 LRRC4C LRRC51 LRRC63 LRRC72 LRRC73 LRRC9 LRTM1 LSM14A LSM2 LSP1 LST1 LTA LTB LY6G5B LY6G5C LY6G6C LY6G6D LY6G6F LY6G6F-LY6G6D LY75 LY75-CD302 LY86 LYPLAL1 LYSMD3 MACROH2A1 MACROH2A2 MAD2L1BP MAEA MAGEA1 MAGEA12 MAGEA2B MAGEA3 MAGEA6 MAGI1 MAIP1 MAMDC4 MAN1B1 MAN2A2 MAN2B2 MANSC4 MAP10 MAP1LC3C MAP3K1 MAP3K13 MAP3K19 MAP3K2 MAP3K21 MAP3K5 MAP4K1 MAP7 MAPKAPK2 MAPRE1 MARCHF1 MARCHF5 MARCHF7 MARK1 MARK4 MASP1 MATCAP2 MATN4 MBLAC1 MBLAC2 MBOAT1 MC4R MCAT MCCD1 MCM10 MCM7 MCMBP MCMDC2 MDC1 MDGA1 MEA1 MECP2 MED17 MED21 MED29 MED30 MED31 MEIOSIN MEOX2 MEPCE MESD MEST METTL16 METTL2B METTL4 MFN1 MGAT5 MICA MICB MIER3 MINAR1 MINDY4 MINPP1 MIPEP MIS18A MIX23 MKLN1 MKRN2 MKRN2OS MLEC MND1 MNT MOGAT3 MORC2 MORN3 MOSPD3 MOXD1 MPDU1 MPHOSPH6 MPIG6B MPPED1 MRAP MRFAP1 MRFAP1L1 MRFAP1L2 MRGPRE MRGPRG MRGPRX3 MRGPRX4 MRPL14 MRPL2 MRPL22 MRPL23 MRPL32 MRPL47 MRPL55 MRPS12 MRPS18A MRPS18B MRPS2 MRPS24 MRPS35 MRPS9 MSH5 MSI1 MSRB3 MTA3 MTAP MTCL3 MTFP1 MTFR2 MTHFD1L MTHFS MTMR6 MTNR1B MTURN MUC12 MUC17 MUC21 MUC22 MUC3A MUCL1 MUCL3 MUSK MXD4 MYBL2 MYC MYL10 MYL12A MYL12B MYL5 MYL7 MYLK MYLK2 MYMX MYO1C MYO7B MYOD1 MYOF MYOM1 MYPN MYPOP MZT1 NAA10 NAA38 NACC2 NAF1 NANOS1 NANOS2 NAP1L4 NAT16 NCCRP1 NCK2 NCKAP1L NCOA7 NCR3 NCR3LG1 NDC80 NDFIP2 NDNF NDOR1 NDRG1 NDUFAF6 NDUFB5 NEB NECAB3 NECTIN2 NELFA NELFB NELFE NEU1 NEURL4 NEUROD4 NEUROD6 NEUROG1 NEUROG3 NFE2 NFIL3 NFKBIB NFKBIE NFKBIL1 NFKBIZ NFRKB NFXL1 NGRN NHLRC2 NICOL1 NIPAL1 NKIRAS1 NKPD1 NKX1-1 NKX6-3 NLGN2 NME8 NMI NOD1 NOL4L NOTCH1 NOTCH2 NOTCH4 NOVA2 NPC1 NPDC1 NPIPB2 NPY1R NPY5R NR1D2 NRAP NRARP NRM NSD2 NSDHL NSMCE4A NTPCR NUCB2 NUDT19 NUDT5 NUFIP1 NUMA1 NUP133 NUP210 NUP58 NUP98 NUTM2A NUTM2B NUTM2D NUTM2E NXPE3 NYAP1 NYAP2 OASL OBP2A OBSCN OGFRL1 OLIG3 OPA3 OPN1LW OPN1MW2 OPN3 OPTN OR10A7 OR10P1 OR1A1 OR1A2 OR1D2 OR1D5 OR1G1 OR2AP1 OR3A1 OR3A2 OR6C1 OR6C2 OR6C3 OR6C4 OR6C6 OR6C65 OR6C68 OR6C70 OR6C74 OR6C75 OR6C76 OR9K2 OSBP2 OSBPL1A OSBPL5 OSER1 OSM OTOG OTP OVCA2 OXER1 P2RX4 P2RX7 P2RY2 P2RY6 PABPC1L PACSIN2 PAEP PAF1 PAFAH1B1 PAK4 PALM2AKAP2 PAPOLG PAPSS2 PAQR9 PARP14 PARP15 PARP9 PARVB PARVG PATZ1 PAX4 PAXBP1 PAXX PBLD PBX2 PCBD2 PCGF3 PCK1 PCNP PCNX2 PCNX4 PCOLCE PCOLCE2 PDCD5 PDE1B PDE2A PDE6B PDE6C PDE7B PDE8B PDIA5 PDRG1 PDZD4 PEAK1 PEPD PES1 PEX13 PEX39 PEX5L PEX6 PEX7 PFDN6 PFKFB2 PGAM2 PGAP2 PGLYRP1 PHF1 PHF20L1 PHF23 PHGDH PHLDA2 PHOX2A PHPT1 PHYH PI3 PIBF1 PIERCE1 PIGG PIGR PIK3C2A PIK3CA PIK3IP1 PILRA PILRB PIM1 PIMREG PISD PITPNA PITPNM3 PITX1 PKIG PLA2G1B PLA2G3 PLA2R1 PLAC9 PLAGL2 PLAT PLCG2 PLEKHA1 PLEKHA7 PLEKHA8 PLEKHB1 PLEKHF2 PLEKHG1 PLEKHG2 PLEKHH2 PLEKHS1 PLOD3 PLPP6 PLS1 PLSCR3 PLXNA2 PLXNA3 PLXNB3 PMAIP1 PMEPA1 PMPCA PNCK PNMA3 PNMA5 PNMA6A PNMA8A PNMA8B PNPLA3 PNPLA5 PODXL POFUT1 POLB POLD2 POLH POLM POLN POLR1C POLR1G POLR2A POLR2D POLR3G POP5 POP7 POU3F3 POU5F1 POU6F1 PPARG PPFIBP1 PPHLN1 PPIAL4G PPIF PPM1A PPM1B PPM1N PPP1R10 PPP1R13L PPP1R14A PPP1R14C PPP1R18 PPP1R1A PPP1R26 PPP1R35 PPP1R37 PPP1R42 PPP2CA PPP2R2C PPP2R2D PPP2R5D PPP5C PPT2 PRC1 PRDM10 PRDM5 PRDX3 PREPL PREX2 PRICKLE1 PRICKLE2 PRKAB2 PRKCB PRLHR PROC PROSER2 PROX1 PRPF8 PRR14L PRR3 PRR5 PRR5-ARHGAP8 PRRC2A PRRT1 PRRT4 PRSS38 PSMA2 PSMB8 PSMB9 PSMC4 PSMD14 PSMD6 PSMD8 PSMD9 PSORS1C1 PSORS1C2 PSTK PSTPIP1 PTCRA PTEN PTGDS PTGIR PTHLH PTK7 PTPN14 PTPN3 PTPRB PTPRD PTPRR PUS10 PUS7L PVR PVRIG PXMP4 PXN QPCTL QRFPR QSOX2 R3HDM1 R3HDML RAB21 RAB22A RAB35 RAB3GAP1 RAB3GAP2 RAB4A RAB6A RABL6 RACGAP1 RAD21 RAD54B RAE1 RAF1 RAP1GAP2 RASGRP1 RASGRP4 RAX RBBP6 RBL2 RBM26 RBM28 RBM38 RBM43 RBMS1 RBP4 RBPJL RCCD1 RCL1 RCN2 REG4 REL RELB RELT RENBP REP15 REPS1 RFC4 RFPL2 RFX3 RGL2 RGS10 RGS7 RGS9BP RHBDD1 RHOF RHOU RHPN2 RIF1 RILP RIMS4 RING1 RINL RIOK1 RIOK3 RMC1 RMND1 RNASEH1 RNASEK RND3 RNF10 RNF11 RNF121 RNF146 RNF185 RNF187 RNF208 RNF212 RNF215 RNF224 RNF34 RNF5 RNF6 RNF7 RNF8 RNLS ROPN1 ROR2 RORA RPA1 RPAP2 RPGRIP1L RPL10 RPL15 RPL24 RPL32 RPL39L RPL7L1 RPLP0 RPS12 RPS13 RPS16 RPS18 RPS23 RPS6KC1 RPS7 RREB1 RRP36 RSL1D1 RSPH6A RSPH9 RSPO3 RTF2 RTL1 RTL6 RTN1 RTN2 RTN4RL1 RTP1 RTP2 RTP4 RUFY2 RWDD3 RXRB RYR1 S100P S100Z SAA1 SAA2 SAA4 SAAL1 SACS SAMD4B SAMD5 SAMM50 SANBR SAP130 SAP25 SAPCD1 SAPCD2 SAR1A SAR1B SARS2 SASH1 SAT2 SATB2 SAYSD1 SCAF4 SCAPER SCARF1 SCN2A SCN3A SCN8A SCRN1 SCUBE1 SDC4 SDHAF4 SDR42E1 SEC14L2 SEC14L3 SEC14L4 SEC14L6 SEC16A SEC22A SEC23IP SEC24A SEC61A2 SELENOM SELENOV SEMA4B SEMA5B SEMG1 SEMG2 SENP2 SENP3 SENP7 SEPTIN7 SERGEF SERINC3 SERP2 SERPINE1 SERPINF1 SERPINF2 SETD1B SETD9 SF3A1 SFI1 SFRP1 SFT2D3 SFTA2 SFTPA1 SFTPA2 SFTPD SFXN4 SGCD SGCG SGK2 SGK3 SGO2 SGSM2 SH2D7 SHBG SHISA2 SHISA9 SHISAL1 SHLD2 SIAH3 SIPA1L2 SIPA1L3 SIRT2 SIRT4 SIX5 SKIC2 SKIC8 SKP1 SLA SLBP SLC10A3 SLC11A2 SLC12A9 SLC13A5 SLC16A11 SLC16A13 SLC18B1 SLC1A1 SLC20A2 SLC22A7 SLC25A16 SLC25A29 SLC25A30 SLC25A47 SLC25A48 SLC26A1 SLC29A1 SLC2A4 SLC30A10 SLC30A8 SLC34A3 SLC35B2 SLC35D3 SLC35D4 SLC35E4 SLC35F3 SLC35G6 SLC36A4 SLC38A11 SLC39A7 SLC3A1 SLC43A2 SLC44A3 SLC44A4 SLC49A3 SLC49A4 SLC4A8 SLC5A1 SLC5A11 SLC5A4 SLC67A1 SLC6A8 SLC7A10 SLC7A9 SLC9A9 SLCO3A1 SLPI SMAGP SMAP1 SMARCD1 SMCHD1 SMCO2 SMCO4 SMG6 SMIM19 SMIM43 SMTN SMUG1 SMYD2 SMYD4 SNAP47 SNAPC4 SND1 SNN SNRNP48 SNRPD2 SNTA1 SNX13 SNX29 SOD1 SOHLH1 SORCS2 SOSTDC1 SOX15 SOX4 SOX6 SPACDR SPATA31D1 SPATA6L SPATS1 SPATS2L SPDYE1 SPDYE3 SPEM1 SPEM2 SPINT2 SPO11 SPON2 SPPL3 SPRED1 SPRED3 SPRY2 SPTLC1 SRF SRGN SRPK3 SRR SRRT SRSF6 SRSF9 SSBP2 SSMEM1 SSNA1 SSR1 SSR4 SST ST14 ST20-MTHFS ST3GAL1 ST6GAL1 STAG3 STAMBPL1 STARD10 STK17A STK32B STK38L STK4 STOX1 STPG3 STX7 STXBP5 SULT4A1 SUN5 SUPT3H SUPT5H SUPV3L1 SV2B SV2C SVEP1 SYCN SYK SYMPK SYNE1 SYNGAP1 SYNJ1 SYT8 TAAR1 TAAR2 TAAR5 TAAR6 TAAR8 TAB2 TACC2 TACC3 TACR2 TADA2B TAF1D TAF5L TAF6 TAFAZZIN TAMM41 TANK TAP1 TAP2 TAPBP TAX1BP1 TBC1D10A TBC1D14 TBC1D15 TBC1D22B TBC1D2B TBC1D30 TBCA TBCCD1 TBX15 TCERG1L TCF19 TCF24 TCF7 TCF7L2 TCN2 TCP10L TDRD12 TECTB TEKT1 TESPA1 TET1 TFAP2C TFCP2 TFDP2 TFR2 TG TGFBR3 TGFBRAP1 TGIF1 TH THADA THAP2 THOC7 THRB TIAL1 TIAM1 TIFAB TIGD4 TIMD4 TIMM50 TIMM9 TIMP4 TJAP1 TKTL1 TKTL2 TLCD2 TLCD4 TLE1 TLE4 TLN2 TLNRD1 TM7SF3 TM9SF4 TMA16 TMBIM4 TMCO5A TMED3 TMEM102 TMEM117 TMEM120B TMEM129 TMEM131L TMEM141 TMEM151B TMEM154 TMEM163 TMEM167A TMEM175 TMEM187 TMEM203 TMEM209 TMEM210 TMEM217 TMEM245 TMEM250 TMEM254 TMEM256 TMEM40 TMEM41A TMEM45B TMEM63B TMEM71 TMEM88 TMEM95 TMPRSS12 TMT1A TMT1B TNF TNFAIP3 TNFAIP6 TNFRSF17 TNFRSF19 TNFSF12 TNFSF12-TNFSF13 TNFSF13 TNIP3 TNK1 TNKS2 TNNI2 TNNT3 TNRC6A TNXB TOMM20L TOMM34 TOMM40 TOR4A TOX2 TP53 TP53AIP1 TP53INP1 TPH1 TPH2 TPM1 TPRN TPT1 TPX2 TRA2B TRAF2 TRAPPC1 TRAPPC12 TRAPPC14 TRAPPC6A TREX2 TRHDE TRIAP1 TRIM11 TRIM17 TRIM2 TRIM4 TRIM56 TRIP6 TRMT10C TRMT11 TRPC1 TRPC3 TRPM5 TSBP1 TSC22D1 TSC22D4 TSEN2 TSGA13 TSLIG2 TSLIG3B TSLIG3C TSPAN13 TSPAN15 TSPAN3 TSPAN32 TSPAN8 TSPO TSR1 TSSC4 TTBK1 TTC14 TTC39A TTC39C TTLL1 TTLL12 TTLL9 TTPAL TUBB TUBB4B TWF1 TXLNB TXN TXNDC11 TXNDC15 TXNDC17 TXNDC5 TXNDC8 TYSND1 TYW5 U2SURP UAP1L1 UBAC1 UBE2B UBE2D4 UBE2E1 UBE2E2 UBE2H UBL4A UCMA UFSP1 UGGT1 UNC119B UNC45A UPF2 UQCC2 URB1 URB2 URGCP USH1C USP12 USP13 USP34 USP6NL UST UTP23 UVSSA UXS1 VAPB VARS1 VARS2 VASH2 VASP VCAN VDAC1 VDAC3 VEGFA VGF VGLL4 VIRMA VNN1 VNN2 VPS13C VPS26A VPS33B VPS52 VPS8 VSTM5 VTI1A VWA7 WARS1 WARS2 WASF3 WDR25 WDR33 WDR41 WDR46 WDR5B WDR64 WDR81 WDR88 WFDC12 WFDC5 WFS1 WHR1 WIF1 WIPF3 WNT3A WNT5A WNT9A WRAP53 WSCD1 XAF1 XDH XKR7 XNDC1N XPO5 XRCC4 XRN1 XTBD1 YAF2 YBX2 YIF1B YIPF3 YKT6 YOD1 YPEL5 YWHAB YWHAE YWHAH YY1 ZBED3 ZBP1 ZBTB11 ZBTB12 ZBTB2 ZBTB22 ZBTB4 ZBTB44 ZBTB9 ZC3H13 ZC3H7A ZC3HC1 ZCCHC24 ZCRB1 ZCWPW1 ZDHHC6 ZFAND3 ZFAND6 ZFC3H1 ZFP36 ZFP36L2 ZFP92 ZFYVE28 ZKSCAN1 ZKSCAN2 ZMAT3 ZMAT4 ZMIZ1 ZNF141 ZNF185 ZNF195 ZNF275 ZNF296 ZNF3 ZNF318 ZNF385A ZNF385D ZNF521 ZNF546 ZNF608 ZNF639 ZNF644 ZNF697 ZNF710 ZNF721 ZNF774 ZNF780A ZNF780B ZNF800 ZNHIT1 ZNRF2 ZPLD1 ZRANB3 ZSCAN21
Column: supp_gr.212720.116_Supplemental_Table_S12.xlsx-T2D_Genes-Unnamed_0
Caption: Supplemental Material

Paper: PMC5287227 (part 5 of 6)
